Paper: PMC7803977
Gene lists read by software from the paper's tables and supplementary files (Rummagene). Names were converted to human gene symbols, whatever the organism studied; row order is not kept.

Column: 41420_2020_400_MOESM21_ESM.xlsx-Sheet1-Unnamed_1
Caption: Supplementary Table 10
Genes (907): HSF4, SCN3B, HEG1, PAQR8, SORL1, CDNF, WDR64, SLC22A23, SWAP70, LDLRAD4, TMEM229B, CCDC149, PLK2, ISG15, CEP68, RELL2, RORC, MAP3K12, STARD10, TIMP1, PTP4A3, STARD9, THNSL2, IRF9, CHD3, SCN9A, C12orf42, SDCBP, SIGLEC6, TSPOAP1, PLD2, VPS41, AKT3, CYB561D2, GALC, SERPINB1, SLC37A2, PTPRR, CTTNBP2, GGT7, S100A10, ENTREP1, ERBB2, SPIB, NR2F2, SOAT2, TDRD7, ETFBKMT, CARD6, ADA2, FAM43A, SPEF2, PSD3, AKR1C3, GPC1, IL11RA, CCNG2, CXCL10, TP53TG3, FAM169A, LSP1, FOSB, TMEM131L, IQCE, DISP1, CHIT1, CCL1, DMTN, MST1, IFIT5, C8orf58, JAK3, CHN2, RLN2, PAQR6, MYRFL, SPINK2, LY96, CEMIP2, ADAM28, TMC6, APBB3, HBP1, PDGFC, SLC26A11, MPPED2, IL4I1, UGT8, LMNTD2, ZSWIM5, GSN, FGFR3, PON3, MEGF8, ZFP36L1, PLCG2, YPEL2, RLN1, VSIG10L, SPRED1, KIFC2, ME3, FAM90A7, PPM1M, RBPMS, IFIT3, CYB5R2, PLEKHG7, CLEC2D, FYCO1, HCST, SLC9A9, IGFBP3, PARP12, FBXL2, NELL2, ZNF862, C17orf67, MIB2, ZNF608, GRB10, ID2, PDE4DIP, FYN, PTPN12, RIMS3, PLCL1, ITGAV, SYCE3, SPACA6, CPQ, APBA1, VEGFC, RTL5, LILRB1, DPYSL3, COL16A1, IFIT1, HLA-DMB, EMP1, DDO, CTSF, ABHD1, CXCR5, FRAS1, RNF213, HSD11B1, RTKN, CARF, LILRA3, NOXA1, COBL, CAMSAP2, ZNF521, DEFB4A, TET1, TRAF1, NPR1, NLGN2, PGGHG, DKK1, ADARB1, TMEM8B, CYRIA, PATL2, DOK5, HIGD1C, IL13RA1, DOCK4, FNIP2, ENPP1, MERTK, TMEM266, FAM120C, FZD4, PCSK5, DOP1B, SMIM30, LZTS1, DUSP6, LIX1L, HLA-DRB5, ZG16B, PIK3IP1, SMIM14, APOBR, ZNF362, PLEKHO1, MOV10, TMEM255B, TNFSF10, CHODL, EVL, ENPP5, PTGER4, PARP14, HS3ST1, WLS, GSTA4, BAIAP2L2, RIGI, PLEKHA6, SLC22A15, HIVEP3, TBC1D10C, NCF2, ZNF624, SCHIP1, CAPN6, RAB31, MMP11, CAPN3, HLA-DRB4, BCAS3, LYPD6B, SPTBN4, CTSB, DRC12, ERCC6, ARHGAP6, CRMP1, SPTLC3, JAK2, TP53I11, DNAH1, SCRN1, KATNAL2, C1orf56, APOBEC3H, IL17RD, FNBP1L, RCAN2, SCAMP5, PRKCD, ARHGEF40, ARHGEF11, SLC4A4, OBSL1, BEND7, YPEL1, ZNF462, HDGFL3, GNB4, AREG, WDFY3, ZNF618, TRPC3, TMEM45A, AZIN2, AGO4, FDXR, NRBP2, TRANK1, RGS20, CMTM3, NUDT14, TRIOBP, IL15, BFSP2, RGL1, CCDC191, HDX, CCR3, RAB32, CBLB, LGI2, TXLNB, SLC38A10, LRRC56, MMP9, VLDLR, SAMD12, TRIM66, LOXL4, MYLK4, ZFYVE1, TCEAL9, RAB11FIP1, BBC3, LYSMD2, FGFR2, AGPAT2, FBXO4, PRKCB, MAPT, PCDHA11, HLA-DMA, STXBP5L, C10orf143, PRKD1, IRS1, ANXA4, CPED1, ATP8A1, NT5E, TMEM187, CRAT, SPTB, REC8, DHX58, CD83, ACAD11, LOC102723382, RHEX, RASAL2, GNAQ, SEZ6L2, KLF4, KLHL24, MAPK11, SERPINI1, MAST4, TNFRSF10B, GABBR1, RASSF6, BRD3, TAS1R3, NFASC, TLE4, MXD4, SKAP1, SATB1, AIF1, FHOD3, SMARCD3, UBA7, CSNK1G3, RAPH1, AUTS2, FRMD4B, GZMH, NTRK3, MTCL3, WWC2, INPP1, TMEM35B, ALDOB, LDHD, HSD17B14, LATS2, MILR1, FCRLA, ITIH4, ARHGEF16, RHBDF1, SELL, RRAGB, GCSAM, AMY1C, PHACTR2, ATP8A2, TTC21A, IGF1, NEO1, AASS, C1QTNF6, ZNF837, TUBB3, CASK, BHLHE22, TTC34, PDLIM2, ACVR1, BCL11B, N4BP2L2, NEXMIF, PRDM8, MAFB, NCF4, HLA-DOB, TMOD1, EHD3, PNRC1, TGFBR2, ZMAT3, CTSH, MYO1A, SLC30A4, KCNH2, TTYH3, THBS3, RHOBTB1, CMKLR1, OGDHL, REEP6, CFH, SLC27A1, RUNX1, CACNG6, PPFIBP2, NRG3, SACK1H, SYTL2, APOE, KIDINS220, LYRM9, COL9A2, SPOCK2, RYK, KRT15, HLA-DRB1, SERTAD1, INF2, CDKN1C, RNFT1, ALDH3B1, RNF170, SMIM1, MYLK2, RENBP, SLC15A3, HLA-DQB1, S100A13, TBCK, NUB1, EPB41L4A, NLGN4X, RASGRP3, CAPN12, CRTC1, CMPK2, HOXB6, DBNL, NAV2, UNC119, MX1, LAMB3, TNIK, RIPK3, HDAC5, SMPD3, CECR2, MAGEC3, POPDC3, BTK, PKIA, POU6F1, ARHGEF6, REL, CD109, CPAMD8, PPP2R5B, COL27A1, LPGAT1, BTBD3, CYP2B6, CD200R1, PARP8, ITPR1, CD2, IFI6, DPYSL4, IL16, EPSTI1, KCNMB4, LGALS3, BMF, SPRY1, ARPC4-TTLL3, SCN3A, SNX10, SUSD1, PPP2R2B, TLR1, CHRNA6, TRIM13, CSGALNACT1, SIAE, PAG1, GHRL, MYO1F, TSGA10, FGFR1, LGALS9C, A4GALT, SPINK5, RGS9, PLSCR1, ZFTA, PNPLA7, GCHFR, RECK, OTUD1, THRA, PFKFB2, YPEL5, KLHL6, GNG10, GOLGA6L7, TLE1, ADAM19, ADAMTSL2, ABAT, PACS2, LYST, ADGRB2, FMNL3, ZCCHC2, ARMC9, TPP1, PRICKLE1, FAM171B, CDC42BPA, NABP1, RAB15, PPM1H, IFITM3, FCGR2B, MYH11, ANO5, RND3, CYBB, PELI2, PTPRU, CNR1, FBRSL1, RASA1, NTNG1, NES, GM2A, CCDC122, SGPL1, PLAAT4, RNF43, ACCS, ATP7B, SESN1, PDZK1, ZNF703, YAP1, HLA-DPB1, MAN1B1, IQSEC2, PTPRF, AMPH, THBS4, FCRLB, C8G, TP53TG3D, FBXO32, POPDC1, SERPINB6, ABTB1, PHC1, SLIT3, TRABD2A, TRPC1, MAP4K4, CROCC, CCL2, TRIM46, ZMAT1, TNNT1, CCDC28B, TP53I3, ARMC2, HEY1, PPFIA4, SERPINH1, FRAT1, LYL1, SOBP, SLC2A10, RAB37, FBXL17, GSAP, CACFD1, OPLAH, TMEM121B, SLC45A3, TAGLN, DNMT3A, TET2, FAM167B, AMT, PPP1R1C, CLIC5, RASGEF1B, TIGAR, KCNMB2, PCED1B, BEX4, PLD4, DRC2, SCNN1B, IFITM1, RBMS1, SUMF1, LAMC1, BTC, JAZF1, CAPN2, PPP1R12B, PLA2G4C, PM20D1, LOC728392, ANO9, OSTM1, MX2, FCRL5, LCORL, GABRB2, DUSP10, ITGB8, PPIC, SLC67A1, AZGP1, DTX3L, CPT1B, ADAMTS13, NALF2, WNT10A, TPBG, FIG4, APC2, PCDH9, NOD1, SLC66A3, PTPRM, MOCS1, SLC24A1, LY86, PRRT2, CBLN3, LRRFIP1, BEX3, ADRB2, RASIP1, THEM4, CATSPER2, OAS3, SLC68A1, JAM2, ALPK1, ID3, SANBR, AKAP7, PLAC8, NCMAP, VEPH1, PHLDA3, OGFRL1, GTF2IRD2B, CLEC7A, RPS6KA6, RSPH1, CCDC146, CTSS, DCLK2, FCHO2, IL17RA, CREBRF, GAB3, ENHO, USP18, NOG, CD53, CAMK2D, PLXNC1, FRY, REPS2, ABLIM2, SLC40A1, ADPRH, TMEM119, SCML4, EBF4, SLC9A7, NME8, CBLN2, FMO4, RMDN2, IDNK, IFT80, ADGRD1, FRMD3, ELAPOR2, GPR155, RGS1, PPP1R9A, TMC4, ZNF630, HAVCR2, GRM3, CCDC136, TENT5A, SMPDL3A, POPDC2, CTSZ, HHEX, TTC39C, NUTM2F, SNN, FMN1, TRIM34, PDCD4, BCL11A, H2BC12, KDM7A, ZP1, SYNDIG1, FRK, MLF1, KDM5B, MTURN, LIN7B, NRG4, QTMAN, SEC31B, OSCP1, PIK3CA, TLE5, C14orf132, TFEC, LHX8, PPP2R3A, PPM1N, FAM81A, ANTXR2, FUCA1, LIAT1, DDIT4L, GLIPR2, NDRG2, ERICH2, HELZ2, CDH2, EPB41L1, SH3D19, DRAM1, FBXO24, HGSNAT, NECTIN3, PINK1, C3orf18, RIT1, PLCB1, TNFRSF25, ID1, TNFRSF10D, PEAK1, ANXA9, TLR4, BMP2K, TSC22D1, SOX4, DUSP18, SNX30, GTF2IRD2, L3MBTL3, SOX13, SLC13A3, STAT1, SYT1, MT1F, CTNNA2, VPS37D, VASH1, IFITM2, CSRNP2, PYROXD2, ACKR4, RNF180, IL1RN, FAM228B, NEURL1B, SH3BP5, HOPX, TMEM154, RBM43, HLA-DRA, IDS, SLC37A1, GAA, CLIP2, SCN8A, ARNT2, DBN1, GSDMC, TNFSF9, MS4A4A, ZMYND15, CA13, RABGAP1L, GLYATL1, ITGAM, UBTD1, ZNFX1, PKDCC, CALCOCO1, SP100, SNPH, LMBR1L, ARHGEF3, SLC25A34, RNF144B, LCE1E, IGSF11, CLEC3B, FZD2, GARIN1A, MICALL2, ICAM1, FBXO2, IGFBP6, PRAG1, PVALB, PTPRD, LHFPL2, SYNJ2BP, CCDC71L, IMMP2L, HLA-B, PADI6, DNM3, HLA-F, AGL, RAB8B, H2AC6, SLC14A1, FGF13, PCDH1, MAP2K6, IFI44, JHY, CKMT1A, GALNT12, C17orf100, ADGRL2, CLCF1, SMAD3, TTC32, DNHD1, LHFPL1, CAPG, MXRA7, STAT6, KIAA0408, ALOX5, TCEAL6, WSB2, CPS1, TCTN1, MOXD1, VIPR1, NPHP3, CAMK2N2, BTG1, PSORS1C1, IL4R, ZBTB4, UAP1L1, ODAPH, RRAS, KHDRBS3, PCDHB11, PDE4D, PBX1, TCEAL5, TMEM150A, VWA5A, CCDC9B, PLEKHA1, ENDOV, TBC1D2, MEX3B, ZFP41, EDA2R, FCHSD1, PARVG, DDHD2, ARHGAP17, HBD, APH1B, NEK6, ALOX5AP, AP1S2, HLA-DRB3, CD33, HTR7, GPD2, TMEM14A, PKIB, ZSWIM8, CHI3L2, PBX3, CD37, ANKMY2, NRIP1, FCER1A, GRHL3, THEMIS, LRMDA, SIPA1L2, RALGPS2, ERMAP, CEACAM1, HVCN1, TRPM2, PLXNB2, CD40, CCR2, USP27X, CHRD, MAP2, SEMA5A, RHOBTB2

Column: 41420_2020_400_MOESM23_ESM.xlsx-Sheet1-Unnamed_1
Caption: Supplementary Table 12
Genes (163): SNRPC, MYB, BAMBI, KCNA3, PODXL2, BSPRY, HMGA1, ZNF615, ZNF254, ANKRD37, TUBB2B, CHAC1, TFDP2, SESN2, ALDH5A1, KLF2, AHNAK, CBS, SLC7A11, HSPA4L, FASN, LY6E, FBLL1, AQP3, CCL4L2, NTRK2, POU3F2, PDLIM3, HPDL, MRPL19, KIF21B, PSAT1, IER3, SLC6A9, MARCKSL1, CFD, PMAIP1, PRAF2, RNF125, FOS, MARVELD1, TESC, CHAC2, ALDH1L2, TEX15, DUSP2, SLC19A1, OSBPL6, SHMT2, NEURL1, JDP2, OTX1, EIF4EBP1, NXPH4, RRM2, GPC6, GPT2, FKBP4, OLIG2, YARS1, RPS5, LPCAT3, YBX3, ACTL8, CBR3, TCP10L, EGFL8, SLC27A5, RAC3, INSIG1, ZNF264, TMC5, MTHFD2, INA, CCN1, RPS2, DNAAF3, MYC, P3H4, ADGRV1, WDR4, CYP26A1, IGFBP7, ASNS, TRIP13, HEATR5A, FOSB, CENPM, SH3TC1, GPRC5D, MTHFD1L, EGR1, NLE1, PRMT1, PLEKHG5, ZNF316, HES6, EBPL, CITED4, GADD45G, TMEM132E, PHGDH, CCND1, RNF183, AK4, CAV3, SLC16A10, CEBPB, TMEM108, ACACA, EPS8L2, PPT2, MYBBP1A, ZNF738, TMEM52, LAPTM4B, GCAT, PRKAR1B, ZNF480, ATP2C1, SLC7A1, PYCR1, F12, GOLM1, JUN, SLC35F1, CCDC110, CTDSP2, PDGFRL, ATF3, FOXP4, ZNF529, DUSP1, SQLE, POLR1A, TMEM98, TCAF2, SLC1A5, PDE4A, F2R, ELOVL5, DUSP16, ZNF257, PRDM13, TERT, TRIB3, ZNF426, MSANTD3-TMEFF1, HSPA12A, NTHL1, CARS1, NCKAP1, ZYG11A, PRR15L, AK1, KCNE5, DIXDC1, PDE9A, SLC16A14, TUBE1, SLC7A5, AARS1, ADM2

Column: 41420_2020_400_MOESM17_ESM.xlsx-Sheet1-Unnamed_1
Caption: Supplementary Table 6
Genes (36): HGF, CRIP1, HBA2, NCOR1, CKB, ZNF28, ZNF880, CLEC1A, POU4F1, ZNF808, ITPKA, ZNF256, ZNF813, B4GALNT4, PLAUR, HOMER3, ZNF615, ZNF556, MDK, ZNF284, TEX19, A4GALT, FSCN1, ZNF320, MICOS10-NBL1, SOCS3, ZNF555, DLL3, ZNF529, ZNF567, MFAP2, LBH, ZNF420, ZNF814, CLMB, TLE2

Column: 41420_2020_400_MOESM22_ESM.xlsx-Sheet1-Unnamed_1
Caption: Supplementary Table 11
Genes (37): DDIT3, RASGEF1C, PSAT1, SLC17A9, PDGFRL, SPACA3, CBS, PHGDH, JDP2, GSDMC, SESN2, SPRR2D, CPNE5, CHAC1, ZNF316, PECAM1, CD300C, CCL4L2, SLC1A5, ARHGAP9, SPRR2A, EGR1, INSIG1, NLRP4, DHCR7, SLC6A9, PDE9A, TREML2, NLRP11, GPT2, SLC7A5, CRLF2, FASN, SLC7A11, PXDN, ADM2, ALDH1L2

Column: 41420_2020_400_MOESM15_ESM.xlsx-Sheet1-Unnamed_1
Caption: Supplementary Table 4
Genes (280): SV2B, WSB2, PARP12, SELENOP, CEMIP2, GBP4, NREP, PKIA, ZMYM1, VIM, TMTC1, ERRFI1, ARHGAP5, SMIM14, IL15, PARP9, CMTM3, PCTP, MGST3, SNTB1, CHRD, SPANXC, CAPN2, H4C8, RHEX, SCAMP5, TNNC2, AKR1C3, POPDC2, MATN2, GLUL, CYB5A, AKR1C4, BCL6, SPTB, MAGEA6, PRKD1, CXCL8, PTPRH, NLGN4X, NUB1, CARD6, CGNL1, MME, BIRC3, PFKFB2, RAB8B, C16orf54, DENND3, IGFBP2, ZG16B, COL9A2, AKR1C8, GDF15, FCRLB, CRIP3, GPR162, ZYX, HLA-F, XAGE1B, QSOX1, ERC2, NCF2, FABP6, LYN, ISG15, MARCKS, IRF7, DYDC2, SEZ6L2, HCST, TSC22D1, CD3G, H2AC6, MAT1A, STEAP3, CCR3, PRXL2A, DDIT4L, STAC3, SLC12A6, OAS1, FARP1, PRAMEF4, KLHL5, BACH2, PLAAT3, AZGP1, PAEP, FAM3C, RGPD5, GBP2, SLA, TSPAN14, CD83, RORC, MUC16, BFSP1, STAT1, EPHB6, PINK1, ENTREP1, TRAF3IP3, CCDC92, TSPAN33, MFGE8, NPL, SPINK2, ATP1B1, NUTM2F, VAV3, CNPY1, SRPX2, TDRD7, ARHGAP9, PRKAR2B, MOXD1, CD3D, DGAT2, NXPH1, ANK3, PRAMEF11, MVP, JAZF1, PGBD5, DENND2B, COX7B2, PAGE1, CALCOCO1, LRP12, ATP9A, NRIP1, KLK6, TLX2, BTBD3, TMEM71, MEF2C, PRAMEF15, ALDOB, ADPRH, CCL3, HENMT1, ZFP36L1, AIF1, JUN, ARHGAP17, MSRB2, CTSH, FA2H, CYTH4, MYBPH, TFEC, FXYD2, TRANK1, AMDHD1, PLEKHA5, CXCL10, FAM120C, CFH, OTUD1, MAFB, ITGA7, TGFBI, CRYL1, LGALSL, ANO10, HOPX, IFNGR1, CD14, SPANXB1, EMP1, RAB17, SVOP, RBMS1, IFI44, ZKSCAN2, ANXA1, GASK1A, PTGER4, RNF2, TANC2, CCDC71L, SLC37A2, PDP1, FCGR2A, P2RY1, GSN, GSTA4, OBP2A, ZNF362, TNFSF4, GABARAPL1, FGGY, HS6ST2, ID1, IL2RG, SPATS2L, FNIP2, ANXA6, TP53TG3D, RAPH1, S100A10, GZMB, SIRPA, IL4I1, ATP2B4, FHL3, DUSP6, SERPINE2, GLYATL1, NMU, KRCC1, TLE1, TP53TG3, DNAI4, CPNE4, HRK, SPRR2F, SCRT2, TCEAL4, OBP2B, CXCL6, MSRA, IL13RA1, GPD2, HOXB2, CXCL9, PXN, KIAA1217, PRDM8, PRAMEF14, ARHGEF40, HGSNAT, UBL3, HEY1, CFHR3, SGK1, ARG2, RNASE6, FKBP9, ID3, C12orf42, HTRA1, IER3, SLAMF7, HIVEP3, BMI1, KATNAL1, BCO2, TNS4, GRID1, IL32, STAT4, FZD2, IRF9, C10orf143, AKR1C1, DOCK11, EVL, GPR171, BATF, RNF213, PROCR, MITF, AAMDC, TMEM217, DRAM1, ANKRD33B, SCHIP1, ASPHD1, CD276, RIGI, BTG1, ITGB1, LOXL1, IFIT1, MYO1F, C3orf18, MORC4, IL18RAP

Column: 41420_2020_400_MOESM19_ESM.xlsx-Sheet1-Unnamed_1
Caption: Supplementary Table 8
Genes (277): VEGFC, INF2, LYSMD2, PLXNB2, TSPOAP1, ZG16B, GRB10, PPFIA4, DMTN, PPP2R2B, SYNGR1, SNX10, GPR155, NOXA1, CMPK2, MYLK, AKR1C3, SCHIP1, DPYSL3, LGI2, HEG1, NDNF, SYTL2, COL16A1, NLGN4X, LRRC56, CBLN2, RIMS3, LZTS1, ZNF618, REL, FAM228B, TMEM266, SANBR, BHLHE22, IFIT1, ACKR4, FRAS1, KDM5B, PKIG, PRAG1, PELI2, RGS20, DTX3L, HOXB6, SCN3A, DPYSL4, ADAM28, BCL11B, FRMD4B, APH1B, BEND7, NFIA, RHOBTB1, IFI44, SH3D19, SCRN1, YAP1, LSP1, RBPMS, SCNN1G, PRKCB, FZD2, ADPRH, SLC9A7, GALNT12, CHD3, TSGA10, LYRM9, TBC1D4, ZNF362, PTPRF, EBF4, COL27A1, PLEKHA6, GNAQ, PLXND1, THEMIS, IL4R, SPINK2, IL13RA1, NTRK2, CACNG6, C1orf56, MOV10, PHACTR2, PSORS1C1, MAPK11, NOG, PIGZ, ZMYND15, TBC1D2, CFH, CD109, SOBP, CHN2, WNT3, DDHD2, AGO4, TNFRSF25, RETREG1, SPRY1, GSTA4, APBA1, MERTK, SPIB, SUSD1, TP53I11, GAA, CD40, TMEM132E, ADAM19, NCMAP, PCDH1, ISG15, FGFR1, CTTNBP2, TMEM229B, IGFBP6, CTSZ, EMILIN2, ADGRB2, KATNAL2, IFITM1, ADGRL2, FBRSL1, TNFRSF10D, ID1, MMP11, ANK3, TRIM46, TET2, LDLRAD4, ABLIM2, GRHL3, RASAL1, CBLB, ID2, HEY1, TMEM255B, CRYBA2, THBS3, ENHO, ADAMTSL2, PRKCD, DBN1, PTPRM, CNR1, NEURL1B, SLC4A4, LHFPL2, JAM2, ACOT11, PCSK5, CTNNA2, HHEX, PHLDA3, RFLNB, CCND1, ANKRD35, SPTLC3, PRDM8, SATB1, ITIH4, REEP6, IRS1, NELL2, CXCL10, ZFP41, COL9A2, AGPAT2, HDGFL3, FNBP1L, IQCE, TRPC3, GTF2IRD2B, PTPRD, ALOX5, TRABD2A, CA13, NFASC, VPS37D, CMTM3, SLC27A1, ADGRL1, FGFR3, MEX3A, S100A10, LGALS9C, ID3, PCDH9, CEACAM1, TNNT1, ADARB1, UGT8, EMID1, PLK2, NR2F2, PDE4D, NRG4, LIX1L, CRTC1, RAB15, RGS9, ZMAT3, TSKU, SMARCD3, ZCCHC2, MT1F, WWC2, PON3, SCN3B, DKK1, MPPED2, RASSF6, ENTREP1, CAPG, RAB31, ODAPH, HSPA12A, LHFPL6, SLC25A34, IFITM3, FCRL5, ME3, TMOD1, IGFBP3, PVALB, ZFP36L1, RHBDF1, NDRG2, PPP1R1C, AKAP5, CCL2, SPTB, CARD6, PACS2, IFITM2, TLE5, CYRIA, GSN, PLEKHH2, JAK3, ARHGEF10L, ZSWIM5, ARHGEF40, FBXL2, PTP4A3, HOPX, FAM81A, WLS, DOK7, ANTXR2, SERPINB1, SLC45A3, SORL1, PLAAT4, IL17RD, CLCF1, RND3, CLIP2, SOX4, TTC39C, STARD10, TNIK, FCGR2B, CDKN1C, H2AC6, HLA-DMB, SCML4, TLE1, KLF4, SCN8A, MMP9, C11orf96, TRIM34, DDIT4L

Column: 41420_2020_400_MOESM18_ESM.xlsx-Sheet1-Unnamed_1
Caption: Supplementary Table 7
Genes (133): TSPAN1, UTF1, MIER1, ZNF420, FGFR2, SYT12, BTD, DMRT3, ZNF600, TCP1, TEX19, ZNF556, ZNF254, ZNF738, SEMA3G, STC2, APOBEC3B, B4GALNT4, PRRC2B, CLDN7, ZNF681, H2BW2, ZNF28, NCAM1, ZNF701, ZNF626, ZNF714, NEURL1, EXOC3L4, ASNS, INVS, CKB, ZNF331, ZNF567, LRP1, NRARP, PLEKHG5, SFRP2, IRF4, ZNF813, INTS13, RBM41, ZNF529, FKBP11, CLMB, ZNF544, TGFBR3, NECTIN1, ICAM2, RASAL1, ZNF256, WTAP, EPCAM, SNAI3, ZNF37A, ZNF430, GALM, TLE2, HSP90B1, CLIP4, ZFP69B, ZNF486, ZNF729, ZNF100, CHAC1, HGF, DPY19L2, ABHD3, DIPK1B, ANXA9, TARS3, ZNF808, ZNF273, CD72, ADGRG1, ZNF615, IFITM1, NPW, TDRD10, ZNF726, CHST12, ZNF493, RAB40B, GOLGA8R, ZNF721, TRPM2, ZNF555, PIP5KL1, SARDH, IRF8, MAL, ZNF492, C4orf50, EEF2KMT, ZNF717, SH2B2, DEF6, CERCAM, ASS1, TXNDC11, GLRX3, PSAT1, LBH, GALNT18, SPTLC3, KRT86, ZNF814, TMEM191B, CADM1, ZNF85, ZNF138, ZNF880, BEGAIN, HBA2, CSPG5, ZNF678, NCOR1, ZNF75A, CTTN, FAM25A, MFAP2, JSRP1, TXNDC5, KCNA3, ST6GAL2, ZNF728, FBLL1, ZNF99, ZNF320, ZNF718, TESC, ZNF141, ZNF93

Column: 41420_2020_400_MOESM14_ESM.xlsx-Sheet1-Unnamed_1
Caption: Supplementary Table 3
Genes (86): SPTB, CAMKV, SLAMF7, ALDOB, ERC2, GLYATL1, EVL, CD3D, TRAF3IP3, MAGEA6, SVOP, NCF2, GSN, ARHGAP9, CPNE4, SCAMP5, ENTREP1, JUN, RNASE6, MAT1A, NXPH1, AKR1C4, CCR3, CXCL10, MOXD1, AZGP1, BFSP1, CXCL6, XAGE1B, HIVEP3, NRIP1, FAM120C, SLA, STAC3, DYDC2, NUTM2F, DNAI4, GZMB, LOXL1, POPDC2, SRPX2, CXCL9, SPANXB1, CCDC71L, RAB17, MAGEA2B, SEZ6L2, TFEC, CD83, IL2RG, FGGY, CGNL1, SLC37A2, GASK1A, AKR1C1, DDIT4L, FA2H, ANXA1, PGBD5, AKR1C3, CD3G, SV2B, ZG16B, SPANXC, PAGE1, ASPHD1, CRIP3, CCL3, CNPY1, FCGR2A, TMEM71, CXCL8, GRID1, IL19, AMDHD1, SCRT2, PRAMEF14, FABP6, CYB5A, COL9A2, KLK6, ODAD4, ITGA7, AKR1C8, TNS4, GSTA4

Column: 41420_2020_400_MOESM16_ESM.xlsx-Sheet1-Unnamed_1
Caption: Supplementary Table 5
Genes (15): HGF, SPTLC3, NLRP4, NCAM1, SMPD3, CTTN, ASS1, TEX19, DOK5, HSPG2, BEGAIN, FAM25A, SYT12, CD72, GAS2

Column: 41420_2020_400_MOESM12_ESM.xlsx-Sheet1-Supplementary_Table_S1_Sequences_of_the_primers_used_in_this_study
Caption: (Thermo Fisher Scientific). Primer sequences and PCR product sizes are listed in Supplementary Table **S1**  Supplementary Table 1
Genes (16): KLF2, ISG15, IFNA2, GAPDH, EHMT2, OAS3, ACTB, IFI6, MYC, PRDM1, IFNB1, IRF4, IFIT1, IFNA1, IRF9, EZH2

Column: 41420_2020_400_MOESM20_ESM.xlsx-Sheet1-Unnamed_1
Caption: Supplementary Table 9
Genes (395): ARHGEF6, TMEM229B, HLA-DRB5, FRK, KIAA0408, HGSNAT, BMP2K, TXLNB, HLA-DPB1, SPTLC3, AUTS2, ADPRH, GSTA4, CPQ, LAMB3, THEMIS, RGS9, C10orf143, SATB1, GOLGA6L7, CHRNA6, FBXO24, AP1S2, AKR1C3, SLC2A10, JAK3, HLA-DRB3, CDC42BPA, RAB31, CFH, MAP3K12, HLA-DMB, MYLK4, KCNN4, SCN8A, TRANK1, IL4I1, ENPP5, GTF2IRD2, NR2F2, ACCS, SCML4, THBS4, CHODL, TRPC3, ASPHD1, IFIT3, ARHGAP6, FRMD4B, BAIAP2L2, NTNG1, ARHGEF40, NES, HLA-DMA, FAM81A, IRS1, TNFRSF10D, CD109, RAB37, SORL1, LRMDA, PRRT2, HIVEP3, ENTREP1, BTC, GLYATL1, REPS2, LIX1L, CCDC28B, LILRB1, CTSZ, HLA-DRB4, BMF, DISP1, SOX13, MAPK11, NME8, ACKR4, CD83, NRG3, PPP2R2B, SLC44A2, CARD6, ZP1, SLC25A34, RLN1, NT5E, DPYSL4, RORC, FCRL5, TMEM266, PRKCB, ZNF608, LOC728392, PTPRM, HBB, IL17RD, UBA7, SERPINB6, FGFR3, NUB1, ZNF462, HBD, ALOX5AP, WLS, RBPMS, SYTL2, SYNJ2BP, MTX3, IL15, IRF9, ODAPH, WDR64, HLA-DRA, CD33, PPP1R1C, FCGR2B, TET2, ANTXR2, HSF4, AGO4, FRMD3, CCL2, FMO4, RAB32, GRB10, CYRIA, FMN1, CDH2, MAGEC3, RASGRP3, FGF13, RND3, UGT8, DHX58, RHOBTB1, HOPX, CD40, REC8, ABAT, CSGALNACT1, CXCR5, NUDT14, PHLDA3, CMPK2, GBP1, CTSH, POPDC1, MX2, IL13RA1, MS4A4A, SKAP1, FRAS1, CD37, TAGAP, EVL, IFIT1, KCNMB2, LY96, RAB15, ATP8A2, LYRM9, GNAQ, LYL1, SERPINB1, TAS1R3, TTC39C, ALDOB, ZNF521, CMKLR1, GZMH, SIGLEC6, BHLHE22, CCL1, PLEKHO1, BTK, ARMC9, ZG16B, SEZ6L2, PYROXD2, SELL, ADGRD1, HLA-DRB1, RBM43, LHFPL1, SGPL1, THBS3, MPPED2, CMTM3, RENBP, SLC14A1, YPEL1, CCDC146, ADARB1, CPAMD8, PVALB, MMP11, HAVCR2, JHY, APOBEC3H, C8G, USP18, PCDHA11, OSTM1, YPEL5, H2AC6, AZGP1, SPINK2, PLK2, DOP1B, CLIC5, NEURL1B, PRKD1, C1QTNF6, DUSP10, DEFB4A, APOBR, HLA-DQB1, NCF4, MAP2K6, MYO1A, PATL2, DTX3L, HSD11B1, PTPRR, LGALS9C, CYBB, FCRLA, CYP2B6, DDO, MOCS1, GAA, SLC37A2, CCR2, CNR1, CTSS, CPNE5, COL9A2, CAPN6, TFEC, EPSTI1, STXBP5L, MYO1F, LDHD, LHFPL2, POPDC3, FBXL2, SANBR, CBLB, MTCL3, CCDC191, ADAM28, ZNFX1, HS3ST1, ENHO, DRC2, IFI44, GRM3, TTC34, RHBDF1, POPDC2, NRG4, RPS6KA6, CEACAM1, PLEKHA6, JAM2, GSN, CD68, FCRLB, CTNNA2, ITGAM, DOK5, EBF4, TP53I11, GPR155, RNF144B, SPTB, PLA2G4C, IL1RN, GALC, PCED1B, AIF1, NLGN4X, TLE5, PLEKHG7, CHIT1, RRAGB, TRAF1, PBX3, MX1, SLC15A3, ZCCHC2, SLIT3, NFASC, GARIN1A, FIG4, SERPINI1, GTF2IRD2B, AMPH, IL16, CBLN3, SMAD3, PLAAT4, FMNL3, PM20D1, OAS3, RLN2, SLC13A3, DDIT4L, IFITM2, CA13, CAPG, STARD9, SOAT2, MAN1B1, ADAM19, SPOCK2, NELL2, H2BC12, CRTC1, PDZK1, CD2, ME3, IGFBP3, LY86, GSDMC, HSD17B14, SLC67A1, SCAMP5, LSP1, FAM228B, PTP4A3, CCNG2, NCMAP, RNASE6, DRC12, FBRSL1, ATP8A1, APC2, PPFIA4, ADA2, FCER1A, CTTNBP2, PACS2, SLC68A1, MERTK, DDHD2, LCE1E, ADAMTSL2, CLIP2, GCSAM, SEMA5A, TIGIT, NALF2, SLC9A9, CRMP1, SLC9A7, SNX10, LRRC56, ZNF703, RGS20, EHD3, KDM5B, CCR3, ARHGAP17, ELAPOR2, C12orf42, HEG1, CCDC71L, TMEM255B, SWAP70, TMEM121B, UAP1L1, EDA2R, APBA1, FBXO4, OGDHL, GHRL, IL17RA, HLA-DOB, PSORS1C1, GRM8, CCDC9B, PSD3, PTPRD, VWA5A, SCN3B, GM2A, MILR1, ZMAT3, ABCG2, HHEX, PRAG1, CPS1, SMPD3

Column: 41420_2020_400_MOESM24_ESM.xlsx-Sheet1-Unnamed_1
Caption: (44, 203 and 1002 genes) were downregulated (>2-fold) (Supplementary Fig. S3 and Supplementary Tables S2–**S13**)  Supplementary Table 13
Genes (852): UNG, COMTD1, PTPRS, CINP, CEACAM20, AIMP2, TUBA4A, CAV3, PSMD12, SLC38A5, TUBE1, FAM86B2, RELT, ALDH5A1, GMNN, PKMYT1, CAPN15, RRP1, EIF5A, TCOF1, CENPW, SRPRB, SEC24A, STAP2, TIMM50, NSD2, ATAD3B, PROSER1, ETF1, TNFRSF13B, GCAT, HEATR5A, IMPA2, GPSM1, CEP72, KHDC1, TMEM177, OLA1, PTGES3, LSM2, ESPL1, HNRNPCL1, FAM216A, RFC5, ZNF696, POC1A, TFDP1, RPS18, POLR2F, CSE1L, IRAK1, AUNIP, PMAIP1, PABPC3, LCE1A, TSR1, NDC1, URB1, BEND3, TIMM8A, CDCA7L, GMPPB, CSF3R, PDCD2L, NTHL1, PC, GINS4, EGR1, MTHFD1L, PARPBP, MYC, GTPBP4, NOC2L, PSMC3IP, TECR, ZNF813, KYAT1, ACTL8, RPL5, PYCR1, MARCKSL1, MFNG, KLF2, CYC1, ARHGAP27, SLC16A1, PSMC6, ZNG1E, H2BC9, ODF2, CHAC2, PDK1, NSA2, ALDH1L2, VEGFA, WDR3, ZAN, RAC3, NKD2, POLE, IMP4, POLR1C, DYNC2I2, VASH2, EIF5B, GRHL1, DOT1L, AHSA1, ITPRIPL1, CCNE2, KDELR1, ATF3, TUBB2B, DUSP2, PGAM1, ABHD3, IRAK1BP1, RRP12, FASTKD4, TUBA3C, H4C3, TUBG1, JUND, TRMU, CENPN, F12, RPUSD2, RPL23A, GEMIN5, H2BC3, TPM3, NHP2, TNS1, ATP5MC1, RFC4, RPS6KA2, CKS1B, PPT2, LDHB, PUS1, TAF5L, PPAT, RPF2, PYCR3, CENPM, HMCN2, SRSF2, CTAG1A, NEURL1, ZNF426, GNL3, SSH1, CPAP, RUMY1, ABCF2, TKT, GRPEL1, POLD2, PNP, LONP1, CCR10, HMGA1, SH3TC1, LSM4, MYBL2, EXOSC2, GCSH, UCK2, MSL3, NUDT8, SLC1A4, HSP90AB1, OLIG2, FOXP4, PDXP, PDSS1, SLC39A8, DHCR7, RAD18, MAK16, LDHA, KCNE5, TMEM201, CFAP119, ACACA, RACK1, SELENOI, SF3B2, C1orf167, SLC27A5, BRI3BP, KIF21B, IL20RB, RPL28, MSRB1, POLE3, SKA1, PRAF2, CACYBP, HAUS7, WDR76, ZNF587B, DUSP16, SLC17A9, HSPD1, ATP13A1, ZNF257, SEL1L, KBTBD6, NAA15, TOMM5, PRMT3, PPIL1, FITM2, ALKBH2, TRUB2, ADISSP, NOC4L, GPRC5D, CCNB1, GTF2H4, ILF3, YY2, ZNF492, AURKAIP1, RFX2, CCT3, GHSR, RNF125, SPRR2A, APOBEC3B, HSPH1, ACP6, FANCD2, EMG1, SDHAF3, IGFBP7, IARS1, PRKD2, CTU1, FARSA, DDIAS, MRPL4, WARS1, PSMD14, TOMM22, VGLL3, H2BC26, SLC3A2, EIF2S2, SARS2, ZMYND19, HSPA4L, H2AC15, SLC35F1, STIP1, STOML2, TLN2, RDH11, SYCP3, PUSL1, ZNF701, SLC7A1, NOA1, PRPS1L1, ADAM23, CEBPB, CTAG2, HES6, CLPB, BPNT1, SLC7A11, CYB5R5, CHDH, DPH2, GJB2, ANKRD39, SLC7A5, ABCE1, RPL35, H4C15, MRPL37, NLRP11, MPDU1, MNT, HAX1, IL15RA, UHRF1, FOXRED1, GINS3, DPAGT1, PRDM13, GTPBP3, ENO2, VMA21, FBLL1, SLC25A19, NOL6, NTMT1, SAC3D1, GINS2, RRM2, JMJD4, OTX1, CDCA5, APTX, LOC389831, CRLF2, SNRPB, NOB1, ELOVL5, TAF5, SNRPA, RASA4B, RNF126, PNPT1, SCML2, TTI2, R3HDM1, XRCC5, CYB5D1, E2F8, SLC39A4, TAAR5, TEDC2, MIS18A, THOP1, PDLIM3, RPS3, CFAP96, KANK1, ANKRD37, GATC, GINS1, DNAAF3, CHAF1A, TPP2, BCCIP, CD320, TEAD4, PLEKHG5, TESC, DHFR, EBNA1BP2, HMBS, KIF22, POLR3G, TMEM52, STMN1, ISOC2, TUBG2, SNRPA1, MYB, RRP1B, CATSPER3, YDJC, BRIX1, PPM1G, MCM4, EXOC7, BOLA2B, ALDOA, TXNL4B, MGLL, CTU2, QPCTL, MAP2K3, H3C12, MCCC2, POU3F2, LONP2, HSPBP1, SRM, TRIP13, TEN1, FEN1, CBS, RRP7A, XRCC3, RCC1, RRP9, MCM7, RPIA, UQCC5, ANP32B, SNRPC, INSIG1, APOO, UTP4, RAD54L, GSPT1, LYPD8, MRPS2, FADS1, CYGB, H4C6, NUDT5, PLAAT2, UQCC2, ZNF527, PM20D2, NOP56, DDX21, RTEL1, PLK1, FAT1, HNRNPAB, CCDC59, SPACA3, TRDMT1, CRLF1, SLC16A14, DHRS13, ZNF598, GFI1, ZNF529, MLST8, CDC25A, ISG20L2, FANCA, NT5DC2, PDCD11, C4orf46, PRELID1, CCDC124, XRCC2, RPUSD1, NLE1, TARS1, PEMT, BSPRY, ALDH1B1, POP1, ALYREF, MRPL12, H4C12, DNAAF5, PDGFRL, ZNF761, COG8, ADAM15, XPOT, MRPS34, EPB41L4B, NPM3, MAD1L1, MRPL19, SGPP2, SRRM3, EDARADD, MCM6, PA2G4, TMEM97, AQP3, NASP, AHCY, TPRKB, POLR1E, SP140, GNPNAT1, PHB1, SNRPD1, ZYG11A, RHPN2, H2AC13, IMPDH2, FBL, RECQL4, ZNF253, PDE9A, ERGIC1, HMGN5, PFDN6, PTGES3L-AARSD1, UBXN11, ARID2, GEMIN2, LTB4R2, SHMT2, TTC27, CXCR3, INAVA, MYO19, HK2, CHEK1, MYBBP1A, ACSM3, PAICS, SEH1L, WDR74, ANKRD16, MYO5C, NOP58, MNX1, NCKIPSD, PHGDH, GABPB1, ST6GALNAC4, TRABD, ZFAND1, CCND2, IRF4, SET, RABEPK, RABGGTB, IPO4, VDAC1, ORC6, INTS11, RECQL5, TRIB3, PCYT2, SHCBP1, ZNF430, TSEN2, SUFU, CHAC1, EBP, EBPL, GPT2, TXNRD2, TAF1D, RBM26, POLA2, MOG, TMEM178A, WDR43, BAMBI, NUCLEOLIN, PFAS, SLC5A6, RUVBL2, ZNRD2, PHB2, SCARB1, ZBTB7B, SKP2, FH, DHODH, INTS13, ZNF486, AMD1, YIF1B, CMSS1, CLUH, LIN9, TGFB1I1, SLC11A2, PWP2, SRGN, RPS26, TXN2, GART, FANCM, KHSRP, ZNF511, UBXN8, E2F1, C12orf57, CAV1, CLPP, RFC3, PHKA1, RSL1D1, PMM2, HDAC6, ZNF607, ACSS1, BLM, PRKAR1B, DDX39A, EIF4B, KCNA3, PSMG1, H4C4, GOLM1, THEM6, UBE2J2, SMS, DUS3L, DHX37, ACSL4, LYAR, ENTREP2, ANP32A, ATRIP, JADE1, CARS1, SFXN2, IFRD2, NOP2, CARD11, EEF1E1, MRPL2, ACAA2, KRTAP6-1, CEP44, RPS5, SLC19A1, ZNF551, BOP1, HS6ST1, ATAD3A, SLCO4A1, HGH1, SLC25A4, TMEM135, TPI1, MAPK9, TIMM44, MIX23, TUBB, H2AC12, PRMT5, RANBP1, MECR, C1QBP, MED8, CDC42, TONSL, SLC35F2, SFN, ALG3, RNF167, OCLN, MID1IP1, SLC27A2, DCAF13, CS, SLC25A53, UGGT2, EPRS1, PUS7, FASN, WWOX, OGFOD2, GALE, MSH2, NOP14, ANKRD23, CTPS1, RAD1, DDX31, DESI1, ADCY3, CTRL, CRACR2A, NOLC1, WDR12, DNMT3B, HSP90AA1, NOP16, RSL24D1, WDR4, SLIRP, FARSB, SPATC1L, RPL22, TLCD1, DPP3, HMGCS1, DDX49, TUBGCP4, POLR3K, NHEJ1, ANKLE2, TRIM28, CCNB1IP1, YBX3, EIF4A1, PRMT1, ENO1, DIXDC1, MFSD2A, SDCBP2, KATNB1, PGAM5, RBFA, MAPKAPK5, MCM10, ZNF93, TCP1, DHCR24, ADGRA3, CCDC110, TERT, SLC6A2, FKBP4, CNOT9, TFRC, FBXL12, EXOSC4, NDUFAF2, TIPIN, POLR1G, DCTPP1, ACOT7, SH3BP1, MCM5, MTHFD2, LETM1, LPCAT3, RPP40, HDDC3, KAT2A, PCCB, PSAT1, MYG1, HNRNPC, HARS1, GPATCH4, FLYWCH1, MRTO4, TEX15, ZPR1, FABP5, HPDL, SLC6A9, ATAD3C, AARS1, LRR1, BYSL, ZNF738, E2F2, MFSD12, AIDA, PPAN, GEMIN4, LRIG3, PKM, CCDC34, TIMCC, SNX25, HYPK, SLC25A10, TICRR, ZFTA, SLC1A5, RUVBL1, UPP1, CEP83, DOCK9, RNF183, ZNF90, HASPIN, PABPC4, TFDP2, ADM2, NECTIN1, SHMT1, PRIM2, NUP35, TOMM40, TMIGD2, TIMM10, H2AC11, GRIN2D, RBM28, WTAP, PLEKHF1, ORC1, NAA10, FAM174B, EIF4EBP1, MCM2, BOLA3, SSB, PLCXD1, RPSA2, UBE2T, NCAPH2, ZDHHC11, ANP32E, DCPS, POLR3H, SLC16A10, COQ3, TKTL1, CBX3, TBL3, ARMC6, PRR15L, PABIR2, ELL, ZNF480, PPP2R1B, PDE4A, ZNF264, ASF1A, MTFP1, CPSF1, UTP11, BORCS8, FLAD1, ECE2, POLR1A, FBH1, ZNF316, EZH2, SKA3, SPOUT1, CDCA3, INO80B, WDR18, ASNS, TMEM81, SETDB1, ATP5ME, CGN, METTL1, SNU13, LRP8, GRWD1, YARS1, TOE1, MRPS15, RELL1, NXPH4, ACAT2, POLR2I, TRAP1, ALDH4A1, CHID1, EXOSC5, RPL29, GLA, IPO5, ZNRF3, MTHFD1, FANCG, TMED7-TICAM2, CDT1, TTC7A, SFXN4, KIF11, SQLE, RPS2, SUV39H1, POLR3E, CDC6, JDP2, NLRP14, EIF2B3, TTLL12, GRPEL2, RHEBL1, MAD2L1, AK4, RAD51, HSPA9, NFKBIB, DDX10

Column: 41420_2020_400_MOESM13_ESM.xlsx-Sheet1-Unnamed_1
Caption: (44, 203 and 1002 genes) were downregulated (>2-fold) (Supplementary Fig. S3 and Supplementary Tables **S2**)  Supplementary Table 2
Genes (140): HAPLN3, ANXA1, EPHB6, MYO1F, PRSS1, SGK1, ANO10, CD276, CFH, PRDM8, CTSH, STAT4, BCL6, PAEP, GPR162, USP46, CAPN2, DENND3, LOXL1, CMTM3, MAFB, ADGRE1, FGGY, OBP2A, NLGN4X, ZFP36L1, S100A10, CRYL1, GABARAPL1, IL4I1, TNNC2, SELENOP, FZD2, ZYX, MEF2C, MAT1A, NDNF, SPANXB1, SPANXC, CEMIP2, SOCS3, WSB2, TGFBI, JAZF1, ATP9A, KLK6, NUB1, TNFSF4, SRPX2, GBP2, BCO2, CXCL8, PARP9, FKBP9, P2RY1, GZMB, PRAMEF4, GSN, PRAMEF11, BCL3, IL15, PRKAR2B, TMTC1, MARCKS, IFIT1, TNS4, ID1, CYB5A, CD3G, ANKRD33B, TDRD7, HOPX, HS6ST2, HOXB2, CFHR3, DRAM1, HMSD, NRIP1, CGNL1, SLA, MME, IFI44, GBP4, CCL3, SNTB1, SPATS2L, OTUD1, FCGR2A, PRAMEF14, TMEM71, COX7B2, SPINK2, IGFBP2, GDF15, IER3, PRAMEF15, PRSS3, PROCR, MUC16, ANK3, IL13RA1, TANC2, CD14, SCRT2, C12orf42, JAK3, FHL3, CCDC71L, IL32, TSC22D1, EMP1, ID3, NMU, DUSP6, ERRFI1, MSRB2, KLHL5, FXYD2, XAGE1B, PRAMEF5, OAS1, ZG16B, CCDC69, TSPAN33, SLC37A2, PLAAT3, BTG1, TLE1, DDIT4L, HIVEP3, CXCL6, SV2B, EPB41L2, TFEC, CXCL9, CHRD, AMDHD1, GASK1A, OBP2B, CD3D
